Source: Rummagene, which extracts columns of genes from supplementary tables. Genes are given as human symbols even where the study used another organism, and not in the table's order.

Genes (33): AKT1, BCL2L1, CASP3, CASP8, CAT, CCL2, CCND1, CXCL8, EGF, EGFR, ERBB2, ESR1, HIF1A, HMOX1, ICAM1, IL10, IL1B, IL6, MAPK1, MAPK8, MMP2, MMP9, MTOR, MYC, NFKBIA, NOS3, PPARG, PTGS2, RELA, STAT1, TNF, TP53, VEGFA
Column: medi-102-e34773.nxml--Gene_symbol
Caption: In order to create a PPI network map, the **1**  The key targets of LWDHP in OP treatment and the topological parametersAKT1TP53IL6TNFVEGFACASP3IL1BMYCPTGS2EGFRESR1HIF1AEGFMMP9PPARGCCND1CXCL8ERBB2CATCCL2MTORNFKBIAIL10MMP2HMOX1RELAMAPK8CASP8NOS3ICAM1BCL2L1MAPK1STAT1

Paper: PMC10589576
